Gene lists read by software from the paper's tables and supplementary files (Rummagene). Names were converted to human gene symbols, whatever the organism studied; row order is not kept.

Genes (6): MT-ND1, MT-ND4, MT-ND6, MT-ND3, MT-ND2, MT-ND5
Column: CGE-107-505-s001.docx-0-Gene

Genes (7): MT-ND3, MT-ND5, MT-ND6, MT-ND4L, MT-ND2, MT-ND4, MT-ND1
Column: CGE-107-505-s001.docx-1-MT-ND1

Paper: PMC11972999
